Paper: PMC6249814 (part 2 of 3)
Source: Rummagene, which extracts columns of genes from supplementary tables. Genes are given as human symbols even where the study used another organism, and not in the table's order.

Column: 13054_2018_2242_MOESM4_ESM.xlsx-T2vsT1_Responder-Table_S2_DEGs_T2vsT1_in_R_patients
Caption: independently. This analysis generated two lists of DEGs with 1979 DEGs (865 upregulated and 111**4**)  Table S2. Differentially expressed gene (DEG) T2vsT1 in responder (R) patients. This table describes the results of the differential expression analysis between T1 and T2 in Rs. In total, 1979 DEGs were identified with a padj < 0.01. For each gene, the following information is reported: Ensembl Gene Name, the mean level of expression in all samples (baseMean), log2FoldChange comparing T2 versus T1, level of statistical significance (padj), genomic coordinates (chromosome_name, start_position, end_position), description of gene function (description), official gene symbol (external_gene_name), type of gene (gene_biotype), and the normalized gene count values in each biological sample. Abbreviations: T1 time point 1, T2 time point 2. (XLSX 2787 kb)
Genes (1750): AARS2 ABCB8 ABCC10 ABCC2 ABCD2 ABCG1 ABHD13 ABHD14A ABL2 ACAD8 ACAP1 ACAP3 ACER3 ACLY ACP6 ACSL1 ACSL3 ACSL4 ACSM3 ACSS2 ACTG1 ACTL6A ACTR10 ACTR1A ACTR2 ACVR1B ACVRL1 ADAM15 ADAM28 ADAM9 ADAMTS3 ADCY3 ADCY6 ADD3 ADGRE1 ADGRG3 ADGRG5 ADPRH ADTRP AEN AFF4 AGBL5 AGFG1 AGFG2 AGL AGO4 AGTPBP1 AHCYL1 AIG1 AIRIM AK5 AK9 AKR1B1 ALDH18A1 ALDH1A1 ALDH3B1 ALOX15 ALOX15B ALOX5 ALOX5AP ALPK3 ALS2CL AMD1 AMDHD2 ANAPC13 ANKEF1 ANKRD22 ANKRD28 ANKRD33B ANKRD44 ANKRD49 ANKRD50 ANKS1A ANO10 ANXA1 ANXA11 ANXA3 ANXA7 AOAH AP1G1 AP1M1 AP2B1 AP3B1 AP3B2 APAF1 APBB3 APCDD1 APH1B APOBEC3H APOL3 AQP3 ARAP2 AREL1 ARF4 ARFGEF1 ARFIP1 ARG1 ARHGAP29 ARID5A ARL11 ARL4C ARL6 ARL8A ARLN ARMC10 ARMCX3 ARNT ARPC1A ARPC5 ARRDC2 ARRDC3 ASB7 ASB8 ASCL2 ASF1B ASL ASPH ASTN2 ATAD3B ATL3 ATP11A ATP11B ATP11C ATP1A1 ATP2A2 ATP6AP1 ATP6V0E2 ATP6V1C1 ATP6V1H ATP8B2 ATP9A ATPAF1 ATRN ATXN1 ATXN7L3 ATXN7L3B AVIL AVL9 AZI2 AZIN1 AZU1 B3GALT2 B3GNT2 B3GNT5 B4GALT4 BABAM2 BAG2 BAIAP3 BANP BAZ1A BBC3 BBS10 BCAP31 BCL11B BCL2 BCL2A1 BCL7B BCLAF3 BEST1 BEX2 BID BIRC3 BMPR1A BMS1 BMX BNIP2 BPNT2 BRI3BP BTBD7 BTK BTLA BTN2A2 BTN3A1 C11orf58 C11orf71 C12orf57 C19orf38 C1QB C1orf162 C1orf198 C2orf68 C2orf69 C3orf18 C6orf89 CA4 CAB39 CADM4 CALCOCO2 CALHM6 CAMK4 CAMSAP3 CAP1 CAPG CAPN1 CAPN12 CAPN13 CAPN3 CARD11 CARD19 CARS1 CAST CATSPERB CCDC102A CCDC117 CCDC146 CCDC152 CCDC174 CCDC50 CCDC62 CCDC93 CCN3 CCNA1 CCND2 CCND3 CCNT1 CCP110 CCPG1 CCR3 CCR9 CD160 CD163 CD177 CD247 CD27 CD28 CD300LB CD300LF CD320 CD3D CD3G CD46 CD52 CD55 CD58 CD59 CD69 CD79B CD82 CD83 CD86 CD8A CD8B CD96 CDADC1 CDC37 CDC50A CDC6 CDC73 CDCA4 CDHR3 CDK5RAP2 CDKL5 CDKN2D CEACAM1 CEACAM3 CEACAM6 CEBPB CEBPD CEBPZOS CEMIP2 CEP350 CEP43 CEP63 CEP78 CERS4 CETN2 CFD CFL1 CHCHD7 CHD7 CHD8 CHEK1 CHFR CHIC1 CHKA CHM CHMP2B CHMP4C CHP1 CHST7 CHSY1 CKAP4 CLC CLEC12A CLEC1A CLEC1B CLEC2B CLEC2D CLEC2L CLEC4D CLEC5A CLEC6A CLINT1 CLMB CMAS CMTM2 CMTM4 CNDP2 CNIH4 CNKSR2 CNOT6L CNTROB COL18A1 COL4A2 COL4A4 COL6A2 COL6A3 COLGALT1 COPA COPG2 COPS7A COQ3 COQ8A COQ8B CORIN CORO1B CORO2A COX8A CPA3 CPD CPEB4 CPM CPNE5 CPT2 CR1 CRBN CREBRF CRIP1 CRTAM CRYBG1 CRYL1 CRYZ CRYZL1 CSGALNACT1 CSGALNACT2 CSNK2A2 CSRNP2 CST7 CSTA CTDP1 CTNNA1 CTR9 CTSB CTSG CTSL CTSS CUBN CUTA CUTC CWC22 CWF19L1 CXCR4 CXXC5 CXorf65 CYB5R1 CYP19A1 CYP4F12 CYREN CYRIB CYSLTR2 CYSTM1 CYYR1 DACH1 DACT1 DBNL DCTN2 DCTN4 DDA1 DDAH2 DDHD1 DDX10 DDX42 DDX5 DDX55 DEFA3 DEFA4 DENND2C DENND3 DENND5B DEPDC7 DGKD DGLUCY DHCR7 DHRS9 DHTKD1 DHX36 DICER1 DIPK1A DIPK1B DLC1 DLD DLG3 DNAJC10 DNAJC13 DNAJC16 DNAJC9 DNASE1L1 DNASE2 DNM2 DOCK10 DOK1 DPEP2 DPEP3 DPP3 DPP4 DPY19L3 DRC12 DRC2 DSCC1 DTD1 DTD2 DUSP18 DUSP3 DUSP5 DUT DVL1 DYM DYNC1I2 DYNC1LI2 DYNC2I2 DYNLRB1 DYNLT5 DYRK2 DYRK4 E2F3 E2F5 EARS2 ECHDC3 ECI2 ECPAS EDC3 EDNRB EEF1B2 EEF2K EEPD1 EFCAB14 EFCAB8 EFHC2 EFL1 EHD3 EIF1AD EIF4G3 EIF4H ELANE ELMO2 ELP2 EMC10 EMC2 EMILIN1 EMILIN2 EML2 EML4 ENC1 ENPP2 ENPP4 ENTPD4 ENTPD7 ENY2 EOMES EPHB1 EPM2AIP1 EPS15 EPS8L2 ERCC6 ERI1 ERLIN1 ERLIN2 ESAM ETF1 ETS2 EVI5 EWSR1 EXOC6 EXOC7 EXOC8 EXOSC2 EXOSC4 EZR F12 F8 FAF2 FAM110B FAM111A FAM162A FAM169A FAM174B FAM177A1 FAM216A FAM217B FAM43A FAM50B FAM53B FAM89A FAN1 FANCG FAR1 FASTKD4 FBL FBLN5 FBP1 FBXL14 FBXO30 FBXO38 FBXO5 FBXW2 FCAR FCER1A FCER1G FCGR2B FCGR3A FCGR3B FCRL1 FCRL3 FCRL5 FCRLB FDX1 FEM1C FEN1 FERMT3 FGD4 FGF13 FGL2 FGR FIG4 FKBP15 FKBP5 FKBP9 FLII FLNA FLNB FLOT1 FLOT2 FLVCR2 FMN1 FNBP1 FNDC3B FOXC1 FOXK1 FOXN2 FPGT FPR2 FSD1L FSTL3 FUT7 FZD3 G0S2 G3BP2 GADD45A GALNT1 GALNT2 GALNT4 GAPDH GAS2L1 GAS7 GBA1 GBP6 GCA GCHFR GCLM GCM1 GCNA GCNT4 GCSAM GDAP2 GDI1 GGNBP2 GGT1 GIGYF2 GIMAP5 GIMAP7 GINS2 GK5 GLDC GLE1 GLIPR1 GLS GLTP GM2A GMFB GNAQ GNAZ GNB2 GNE GNPNAT1 GNS GOLGA1 GOLGA2 GOLGA7B GOLGA8A GOLGB1 GOLPH3L GP5 GP9 GPAA1 GPAT4 GPCPD1 GPER1 GPI GPR107 GPR132 GPR15 GPR157 GPR160 GPR171 GPR174 GPR18 GPR183 GPR35 GPR68 GPR84 GRAMD1C GRAP GRB10 GRK6 GRPEL1 GRWD1 GSR GXYLT1 GYG1 GYS1 GZMA GZMH GZMK GZMM H2AC11 H2AC12 H2AC4 H2BC11 H2BC12 H2BC18 H2BC7 H2BC8 H3C1 H4C5 H4C8 H4C9 HACD3 HADHA HAL HAPLN3 HBEGF HCK HCLS1 HCST HDAC9 HDC HDHD2 HEATR5A HECTD3 HELLS HERC3 HES1 HEXB HGF HIF1AN HIGD1A HIP1 HIP1R HIPK2 HK3 HLA-DMA HLA-DMB HLA-DOA HLA-DPA1 HLA-DQA2 HLX HMCN1 HMGN3 HNRNPA2B1 HNRNPC HOOK3 HORMAD1 HP HPDL HPGD HPRT1 HRK HS3ST3B1 HSD17B8 HSF2 HSH2D HSPA6 HSPD1 HSPE1 HTATIP2 HTT HVCN1 HYAL2 IARS2 ICAM3 ICOS ID1 IDH3G IDI1 IDNK IER5L IFIH1 IFNAR1 IFNGR1 IFT20 IFT38 IGF2BP3 IGFBP3 IKZF2 IKZF3 IL10 IL10RB IL15 IL18R1 IL18RAP IL1R2 IL1RAP IL22RA2 IL23A IL32 IL4R IL5RA IL7R IMP3 IMPA2 IMPDH2 IMPG2 INHBB INPP4B INSIG2 IPO5 IPO8 IQGAP1 IRAG1 IRAK3 IRF2BP2 IRF4 IRGQ ISOC1 ITGA4 ITGAM ITGB4 ITGB7 ITK ITM2A ITM2C ITPKC ITPR3 ITPRID2 IVNS1ABP JAK2 JAK3 JAKMIP1 JCHAIN JMJD6 JMY JOSD2 JRKL KAT14 KAT6A KBTBD6 KBTBD7 KCNE1 KCNH3 KCTD10 KCTD9 KIAA0232 KIAA0319 KIAA0586 KIDINS220 KIF16B KIF1B KIF21A KIF3A KIF3C KIF5B KIN KL KLF12 KLF14 KLF7 KLF9 KLHDC8B KLHL12 KLHL14 KLHL15 KLHL2 KLHL22 KLLN KLRB1 KLRC1 KLRG1 KLRK1 KPNA4 KPNA6 KRAS KRT23 LAIR1 LAMB3 LAMTOR4 LAMTOR5 LARP4B LAT2 LAX1 LBR LCK LCN2 LCP1 LDHA LDHB LDLRAD3 LDLRAD4 LEF1 LEP LETM2 LFNG LGALS2 LGALS8 LGR4 LIG4 LILRA5 LILRA6 LILRB1 LILRB4 LIMS1 LIN54 LIPN LLGL2 LMBR1 LOC102723475 LOC400499 LPAR6 LPCAT2 LPCAT3 LPIN1 LPP LPXN LRATD2 LRIG1 LRRC45 LRRC57 LRRC70 LRRFIP2 LRRN1 LRRN3 LRSAM1 LSG1 LST1 LTB LTB4R LTK LY75 LYAR LYPLA2 LYRM1 LYRM4 LYRM7 LYSMD1 LYSMD2 LYVE1 LYZ LZTFL1 MAB21L3 MACC1 MACF1 MACIR MADD MAFG MAGEH1 MAK16 MAML2 MAOB MAP2K1 MAP2K6 MAP3K7CL MAP3K8 MAP4 MAP7 MAP9 MAPK14 MAPK6 MAPKAPK2 MAPRE1 MARCKS MARCO MARS2 MATK MAVS MAX MB21D2 MBLAC2 MBNL2 MBOAT1 MCEE MCEMP1 MCFD2 MCM2 MCM3 MCM7 MCOLN2 MCTP2 MDFIC MDM4 ME2 MED14 MEF2A MEF2C MEI1 MERTK METRNL METTL9 MFAP3L MFSD1 MFSD11 MGAM MGAT3 MGLL MIB2 MID1IP1 MINDY2 MIX23 MKNK1 MLLT1 MLX MMADHC MME MMGT1 MMP8 MMP9 MMRN1 MMUT MNDA MORC4 MORF4L1 MPI MPL MPPE1 MR1 MRC1 MRFAP1L2 MROH6 MRPL17 MRPS25 MRPS26 MRPS27 MRPS33 MRPS34 MS4A1 MS4A2 MS4A3 MSH2 MSL3 MSRA MTFR1L MTHFD1L MTMR1 MTMR4 MTMR9 MTRF1L MTRFR MUTYH MYADM MYB MYBL1 MYCT1 MYEOV MYL12A MYO1G MYO5A MYO7A MYOF MZB1 MZT2A NADSYN1 NAIP NAP1L2 NAPB NAPRT NAT9 NCBP3 NCKAP1L NCOA3 NCR3 NDFIP1 NDFIP2 NDRG1 NDST1 NDST2 NDUFAF4 NDUFAF7 NDUFB6 NDUFB9 NDUFS1 NECTIN2 NEDD4 NEFL NEK9 NELL2 NEO1 NFE2 NFE2L1 NFE2L3 NFKB2 NFXL1 NFYB NHLRC3 NHS NIBAN3 NIPAL1 NKG7 NKIRAS2 NLE1 NLRC3 NLRC4 NLRP12 NLRP6 NMNAT2 NMRAL1 NMT1 NOC3L NOL11 NOL7 NOP56 NOP58 NPLOC4 NPM1 NPM3 NPRL2 NPTN NQO2 NR1D2 NRAS NRDC NRG1 NSUN7 NT5C3B NT5DC1 NUCB1 NUDCD2 NUGGC NUMA1 NUP214 NXPE3 NXT2 OASL OAT OCIAD2 OCRL OGFRL1 OLIG2 OPLAH ORAI2 OSBPL10 OSBPL1A OSBPL3 OSBPL8 OSBPL9 OSCAR OSGEPL1 OSGIN2 OSM OTULINL OXCT1 OXSR1 P2RX1 P2RY1 P2RY10 PACSIN2 PADI4 PAFAH1B3 PAG1 PAICS PAK1 PANK3 PANX1 PAQR3 PARD6A PARL PARP2 PARVB PATJ PATL2 PBK PBRM1 PCBP4 PCGF3 PCID2 PCLAF PCMT1 PCNA PCOLCE2 PCSK6 PCSK9 PCYT1A PDCD2L PDE4D PDGFA PDGFC PDLIM1 PDLIM5 PDSS1 PDZD8 PEBP1 PEF1 PERP PEX19 PEX2 PF4 PFKFB2 PFKFB3 PGAP6 PGD PGK1 PGLYRP2 PGM2L1 PGM5 PGPEP1 PHACTR1 PHACTR2 PHF1 PHF8 PHKB PHTF1 PHYKPL PIGBOS1 PIGX PIKFYVE PIP5K1A PJA2 PKNOX1 PKP2 PLAA PLAAT2 PLAAT4 PLAC8 PLB1 PLBD1 PLCG1 PLCH1 PLCXD2 PLD4 PLEC PLEKHA1 PLEKHB2 PLIN3 PLK2 PLK3 PLP2 PLSCR1 PM20D2 PMAIP1 PMS1 PNPLA6 POFUT3 POLH POLR1B POLR1C POP5 POR PPAT PPCS PPIF PPIP5K2 PPM1F PPM1K PPM1M PPP1CC PPP1R15B PPP1R21 PPP1R3D PPP2R1A PPP2R2B PPP3CB PPP6C PPP6R3 PPT1 PRDM5 PRIM2 PRKAR1A PRKAR2A PRKCH PRKX PRMT1 PRMT2 PRMT5 PROK2 PROS1 PRPF38A PRPF39 PRPS2 PRR5L PRRG4 PRSS33 PRTN3 PRUNE2 PSMA6 PSMC1 PSMC5 PSMD1 PSMD11 PSMD12 PSMD13 PSMD2 PSMD5 PSMD7 PSTPIP2 PTEN PTER PTGDR2 PTGER4 PTGES PTK6 PTK7 PTP4A3 PTPA PTPN1 PTPN12 PTPN22 PTPN9 PVALB PYGM PYHIN1 PYROXD1 PYROXD2 QSOX1 QTMAN QTRT1 RAB11A RAB1A RAB20 RAB27A RAB29 RAB32 RAB39B RAB3GAP1 RAB3GAP2 RAB5A RAB6A RABGEF1 RAD51B RADX RALGAPA2 RALGAPB RAP1B RAPSN RASA1 RASA2 RASAL3 RASGEF1A RASGRP1 RASSF1 RASSF7 RB1 RBM3 RBM4B RBMS1 RCBTB2 RCHY1 RDH13 RECQL4 RETN RETREG3 RFC4 RFC5 RFX3 RGL4 RGP1 RGS1 RHEX RHOU RIT1 RLIM RMDN1 RNASEH2A RNASET2 RNF125 RNF130 RNF141 RNF146 ROCK1 ROPN1L RORA RPGRIP1 RPL10A RPL13 RPL13A RPL18 RPL18A RPL19 RPL22 RPL23A RPL26 RPL36A RPL37 RPL4 RPLP0 RPS18 RPS20 RPS23 RPS27A RPS4X RPS5 RPS6 RPS6KA2 RPS6KA5 RPS6KC1 RPSA RRAGA RRAS2 RRBP1 RRM1 RRP15 RRP9 RSAD1 RSBN1 RSBN1L RSRP1 RTF2 RTKN2 RUNX2 S100A12 S100A4 S100A8 S1PR1 SAAL1 SACS SAMD12 SAMD14 SAMD15 SAMD3 SAMSN1 SAR1B SAXO6 SCAI SCAMP2 SCAPER SCARF1 SCML4 SCN8A SCPEP1 SCYL2 SDC4 SDHAF3 SDHC SEC22C SEC24A SEC62 SECISBP2L SEL1L SEL1L3 SELENOM SELL SELP SEMA4A SEMA6B SENP2 SEPTIN1 SERINC3 SERPINB1 SERPINB6 SESN2 SFT2D2 SFXN1 SFXN3 SFXN5 SGK1 SGTB SH2D1A SH3BP5 SH3YL1 SHOC2 SHROOM4 SIGLEC12 SIGLEC8 SIGLEC9 SIL1 SIPA1L2 SIRT5 SIT1 SKAP2 SKIL SLA SLA2 SLAMF6 SLAMF8 SLBP SLC12A9 SLC16A6 SLC1A3 SLC22A1 SLC24A3 SLC25A12 SLC25A24 SLC25A28 SLC25A3 SLC25A4 SLC25A40 SLC2A3 SLC2A5 SLC30A4 SLC35A3 SLC35B2 SLC35F2 SLC36A1 SLC36A4 SLC38A1 SLC39A1 SLC39A14 SLC39A6 SLC4A10 SLC4A1AP SLC4A7 SLC51A SLC5A3 SLC71A2 SLC9A6 SLC9A7 SLCO4A1 SLCO4C1 SLK SLMAP SLPI SMIM3 SMPD1 SMPD3 SMPDL3A SMS SMTN SNAPIN SNRNP27 SNRPD2 SNTB2 SNX1 SNX12 SNX13 SNX14 SNX17 SNX18 SNX19 SNX25 SNX3 SOCS5 SORL1 SORT1 SOWAHD SP140 SPAG1 SPATA2L SPECC1L SPIB SPIN1 SPIN3 SPINT1 SPINT2 SPOCK2 SPOUT1 SPP1 SPTLC1 SRF SRP14 SRPRB SRSF10 SSBP2 ST3GAL6 ST6GALNAC3 STARD10 STAT4 STAU2 STEAP3 STING1 STK3 STK38 STOM STRBP STRN STX10 SULF2 SUOX SUSD1 SYAP1 SYK SYN2 SYNE1 SYNGR2 SYNJ2BP SYTL2 SYTL3 TAF8 TAFAZZIN TAGAP TAOK1 TAPBPL TARBP1 TARM1 TASL TBC1D1 TBC1D14 TBC1D15 TBC1D4 TBC1D8 TBC1D8B TBCB TBL1XR1 TBXA2R TBXAS1 TCAIM TCN2 TCTA TCTN1 TDRD9 TEF TENT2 TFAM TFDP1 TFG TFPI TG TGFBR1 TGFBR3 TGIF1 TGOLN2 THAP7 THBS1 THEM4 THEMIS THNSL1 THOC3 TIAM2 TIGIT TIMM44 TIMP4 TINF2 TIPARP TIPE3 TKTL1 TLE1 TLR10 TLR3 TLR4 TLR7 TLR8 TM2D2 TMED5 TMED8 TMEM120A TMEM140 TMEM14A TMEM154 TMEM156 TMEM168 TMEM185A TMEM216 TMEM223 TMEM243 TMEM252 TMEM254 TMEM255B TMEM260 TMEM263 TMEM273 TMEM40 TMEM41B TMEM81 TMEM87A TMEM97 TMIGD3 TMLHE TMOD2 TMOD3 TNFAIP1 TNFAIP2 TNFAIP8 TNFRSF10B TNFRSF17 TNFRSF25 TNFRSF4 TNFRSF9 TNFSF4 TNKS TNPO3 TOLLIP TOPORS TOR1A TOR1AIP1 TOR1AIP2 TOR4A TOX4 TP53I3 TPD52 TPK1 TPM3 TPM4 TPST2 TRABD2A TRAF3 TRAF4 TRAF7 TRAPPC11 TRAPPC6B TRAT1 TREML2 TRERF1 TRIAP1 TRIB1 TRIB2 TRIM32 TRIM40 TRIM71 TRIQK TRMT11 TRMT6 TRPS1 TRPV2 TSEN54 TSG101 TSPAN12 TSPAN14 TST TTBK2 TTC39C TTC8 TTYH3 TUBA1A TUBA1C TUBA4A TUT4 TXK TXNIP TYSND1 TYW3 TZMP1 UAP1 UBA6 UBASH3A UBC UBE2F UBE2H UBE2J1 UBE2L3 UBE2O UBR3 UBXN4 UEVLD UGCG UGP2 UHMK1 UNC119 UNG UPP1 URI1 USP28 USP30 USP47 USP9X UTP20 VAMP3 VAMP4 VCL VCP VIM VIPAS39 VNN1 VPS18 VPS26C VPS33B VPS35 VPS35L VPS54 VSIG1 VSIG10 VSIG4 VSTM1 VWA8 WARS2 WBP4 WDFY3 WDR1 WDR3 WDR37 WDR41 WDR44 WDR54 WDR73 WDR75 WDR76 WDR89 WFDC1 WIPI1 WLS WNT11 WRAP53 WSB1 WWC3 XCL2 XKR3 XRCC4 YAF2 YIPF1 YTHDC2 YWHAG YWHAZ ZAP70 ZBTB1 ZBTB10 ZBTB20 ZBTB24 ZBTB25 ZC3H12D ZDHHC20 ZDHHC23 ZDHHC3 ZDHHC9 ZEB2 ZFP36L2 ZFP82 ZFP91 ZFYVE16 ZIK1 ZKSCAN7 ZMYM6 ZMYND19 ZNF10 ZNF121 ZNF189 ZNF197 ZNF25 ZNF263 ZNF281 ZNF282 ZNF287 ZNF318 ZNF32 ZNF354C ZNF407 ZNF438 ZNF443 ZNF480 ZNF518A ZNF551 ZNF600 ZNF611 ZNF613 ZNF655 ZNF681 ZNF697 ZNF74 ZNF776 ZNF784 ZNF84 ZNF852 ZNF860 ZNF92 ZSCAN12 ZSCAN30 ZZZ3

Column: 13054_2018_2242_MOESM4_ESM.xlsx-T2vsT1_Responder-Unnamed_8
Genes (1752): AARS2 ABCB8 ABCC10 ABCC2 ABCD2 ABCG1 ABHD13 ABHD14A ABL2 ACAD8 ACAP1 ACAP3 ACER3 ACLY ACP6 ACSL1 ACSL3 ACSL4 ACSM3 ACSS2 ACTG1 ACTL6A ACTR10 ACTR1A ACTR2 ACVR1B ACVRL1 ADAM15 ADAM28 ADAM9 ADAMTS3 ADCY3 ADCY6 ADD3 ADGRE1 ADGRG3 ADGRG5 ADPRH ADTRP AEN AFF4 AGBL5 AGFG1 AGFG2 AGL AGO4 AGTPBP1 AHCYL1 AIG1 AIRIM AK5 AK9 AKR1B1 ALDH18A1 ALDH1A1 ALDH3B1 ALOX15 ALOX15B ALOX5 ALOX5AP ALPK3 ALS2CL AMD1 AMDHD2 ANAPC13 ANKEF1 ANKRD22 ANKRD28 ANKRD33B ANKRD44 ANKRD49 ANKRD50 ANKS1A ANO10 ANXA1 ANXA11 ANXA3 ANXA7 AOAH AP1G1 AP1M1 AP2B1 AP3B1 AP3B2 APAF1 APBB3 APCDD1 APH1B APOBEC3H APOL3 AQP3 ARAP2 AREL1 ARF4 ARFGEF1 ARFIP1 ARG1 ARHGAP29 ARID5A ARL11 ARL4C ARL6 ARL8A ARLN ARMC10 ARMCX3 ARNT ARPC1A ARPC5 ARRDC2 ARRDC3 ASB7 ASB8 ASCL2 ASF1B ASL ASPH ASTN2 ATAD3B ATL3 ATP11A ATP11B ATP11C ATP1A1 ATP2A2 ATP6AP1 ATP6V0E2 ATP6V1C1 ATP6V1H ATP8B2 ATP9A ATPAF1 ATRN ATXN1 ATXN7L3 ATXN7L3B AVIL AVL9 AZI2 AZIN1 AZU1 B3GALT2 B3GNT2 B3GNT5 B4GALT4 BABAM2 BAG2 BAIAP3 BANP BAZ1A BBC3 BBS10 BCAP31 BCL11B BCL2 BCL2A1 BCL7B BCLAF3 BEST1 BEX2 BID BIRC3 BMPR1A BMS1 BMX BNIP2 BPNT2 BRI3BP BTBD7 BTK BTLA BTN2A2 BTN3A1 C11orf58 C11orf71 C12orf57 C19orf38 C1QB C1orf162 C1orf198 C2orf68 C2orf69 C3orf18 C6orf89 CA4 CAB39 CADM4 CALCOCO2 CALHM6 CAMK4 CAMSAP3 CAP1 CAPG CAPN1 CAPN12 CAPN13 CAPN3 CARD11 CARD19 CARS1 CAST CATSPERB CCDC102A CCDC117 CCDC146 CCDC152 CCDC174 CCDC50 CCDC62 CCDC93 CCNA1 CCND2 CCND3 CCNT1 CCP110 CCPG1 CCR3 CCR9 CD160 CD163 CD177 CD247 CD27 CD28 CD300LB CD300LF CD320 CD3D CD3G CD46 CD52 CD55 CD58 CD59 CD69 CD79B CD82 CD83 CD86 CD8A CD8B CD96 CDADC1 CDC37 CDC50A CDC6 CDC73 CDCA4 CDHR3 CDK5RAP2 CDKL5 CDKN2D CEACAM1 CEACAM3 CEACAM6 CEBPB CEBPD CEBPZOS CEMIP2 CEP350 CEP43 CEP63 CEP78 CERS4 CETN2 CFD CFL1 CHCHD7 CHD7 CHD8 CHEK1 CHFR CHIC1 CHKA CHM CHMP2B CHMP4C CHP1 CHST7 CHSY1 CKAP4 CLC CLEC12A CLEC1A CLEC1B CLEC2B CLEC2D CLEC2L CLEC4D CLEC5A CLEC6A CLINT1 CLMB CMAS CMTM2 CMTM4 CNDP2 CNIH4 CNKSR2 CNOT6L CNTROB COL18A1 COL4A2 COL4A4 COL6A2 COL6A3 COLGALT1 COPA COPG2 COPS7A COQ3 COQ8A COQ8B CORIN CORO1B CORO2A COX8A CPA3 CPD CPEB4 CPM CPNE5 CPT2 CR1 CRBN CREBRF CRIP1 CRTAM CRYL1 CRYZ CRYZL1 CSGALNACT1 CSGALNACT2 CSNK2A2 CSRNP2 CST7 CSTA CTDP1 CTNNA1 CTR9 CTSB CTSG CTSL CTSS CUBN CUTA CUTC CWC22 CWF19L1 CXCR4 CXXC5 CXorf65 CYB5R1 CYP19A1 CYP4F12 CYREN CYRIB CYSLTR2 CYSTM1 CYYR1 DACH1 DACT1 DBNL DCTN2 DCTN4 DDA1 DDAH2 DDHD1 DDX10 DDX42 DDX5 DDX55 DEFA3 DEFA4 DENND2C DENND3 DENND5B DEPDC7 DGKD DGLUCY DHCR7 DHRS9 DHTKD1 DHX36 DICER1 DIPK1A DIPK1B DLC1 DLD DLG3 DNAJC10 DNAJC13 DNAJC16 DNAJC9 DNASE1L1 DNASE2 DNM2 DOCK10 DOK1 DPEP2 DPEP3 DPP3 DPP4 DPY19L3 DRC12 DRC2 DSCC1 DTD1 DTD2 DUSP18 DUSP3 DUSP5 DUT DVL1 DYM DYNC1I2 DYNC1LI2 DYNC2I2 DYNLRB1 DYNLT5 DYRK2 DYRK4 E2F3 E2F5 EARS2 ECHDC3 ECI2 ECPAS EDC3 EDNRB EEF1B2 EEF2K EEPD1 EFCAB14 EFCAB8 EFHC2 EFL1 EHD3 EIF1AD EIF4G3 EIF4H ELANE ELMO2 ELP2 EMC10 EMC2 EMILIN1 EMILIN2 EML2 EML4 ENC1 ENPP2 ENPP4 ENTPD4 ENTPD7 ENY2 EOMES EPHB1 EPM2AIP1 EPS15 EPS8L2 ERCC6 ERI1 ERLIN1 ERLIN2 ESAM ETF1 ETS2 EVI5 EWSR1 EXOC6 EXOC7 EXOC8 EXOSC2 EXOSC4 EZR F12 F8 FAF2 FAM110B FAM111A FAM162A FAM169A FAM174B FAM177A1 FAM216A FAM217B FAM43A FAM50B FAM53B FAM89A FAN1 FANCG FAR1 FASTKD4 FBL FBLN5 FBP1 FBXL14 FBXO30 FBXO38 FBXO5 FBXW2 FCAR FCER1A FCER1G FCGR2B FCGR2C FCGR3A FCGR3B FCRL1 FCRL3 FCRL5 FCRLB FDX1 FEM1C FEN1 FERMT3 FGD4 FGF13 FGL2 FGR FIG4 FKBP15 FKBP5 FKBP9 FLII FLNA FLNB FLOT1 FLOT2 FLVCR2 FMN1 FNBP1 FNDC3B FOXC1 FOXK1 FOXN2 FPGT FPR2 FSD1L FSTL3 FUT7 FZD3 G0S2 G3BP2 GADD45A GALNT1 GALNT2 GALNT4 GAPDH GAS2L1 GAS7 GBA1 GBP6 GCA GCHFR GCLM GCM1 GCNA GCNT4 GCSAM GDAP2 GDI1 GGNBP2 GGT1 GIGYF2 GIMAP5 GIMAP7 GINS2 GK5 GLDC GLE1 GLIPR1 GLS GLTP GM2A GMFB GNAQ GNAZ GNB2 GNE GNPNAT1 GNS GOLGA1 GOLGA2 GOLGA7B GOLGA8A GOLGB1 GOLPH3L GP5 GP9 GPAA1 GPAT4 GPCPD1 GPER1 GPI GPR107 GPR132 GPR15 GPR157 GPR160 GPR171 GPR174 GPR18 GPR183 GPR35 GPR68 GPR84 GRAMD1C GRAP GRB10 GRK6 GRPEL1 GRWD1 GSR GXYLT1 GYG1 GYS1 GZMA GZMH GZMK GZMM H2AC11 H2AC12 H2AC4 H2BC11 H2BC12 H2BC18 H3C1 H4C5 H4C8 H4C9 HACD3 HADHA HAL HAPLN3 HBEGF HCK HCLS1 HCST HDAC9 HDC HDHD2 HEATR5A HECTD3 HELLS HERC3 HES1 HEXB HGF HIF1AN HIGD1A HIP1 HIP1R HIPK2 HK3 HLA-DMA HLA-DMB HLA-DOA HLA-DPA1 HLA-DQA2 HLX HMCN1 HMGN3 HNRNPA2B1 HNRNPC HOMEZ HOOK3 HORMAD1 HP HPDL HPGD HPRT1 HRK HS3ST3B1 HSD17B8 HSF2 HSH2D HSPA6 HSPD1 HSPE1 HTATIP2 HTT HVCN1 HYAL2 IARS2 ICAM3 ICOS ID1 IDH3G IDI1 IDNK IER5L IFIH1 IFNAR1 IFNGR1 IFT20 IFT38 IGF2BP3 IGFBP3 IKZF2 IKZF3 IL10 IL10RB IL15 IL18R1 IL18RAP IL1R2 IL1RAP IL22RA2 IL23A IL32 IL4R IL5RA IL7R IMP3 IMPA2 IMPDH2 IMPG2 INHBB INPP4B INSIG2 IPO5 IPO8 IQGAP1 IRAG1 IRAK3 IRF2BP2 IRF4 IRGQ ISOC1 ITGA4 ITGAM ITGB4 ITGB7 ITK ITM2A ITM2C ITPKC ITPR3 ITPRID2 IVNS1ABP JAK2 JAK3 JAKMIP1 JCHAIN JMJD6 JMY JOSD2 JRKL KAT14 KAT6A KBTBD6 KBTBD7 KCNE1 KCNH3 KCTD10 KCTD9 KIAA0232 KIAA0319 KIAA0586 KIDINS220 KIF16B KIF1B KIF21A KIF3A KIF3C KIF5B KIN KL KLF12 KLF14 KLF7 KLF9 KLHDC8B KLHL12 KLHL14 KLHL15 KLHL2 KLHL22 KLLN KLRB1 KLRC1 KLRG1 KLRK1 KPNA4 KPNA6 KRAS KRT23 LAIR1 LAMB3 LAMTOR4 LAMTOR5 LARP4B LAT2 LAX1 LBR LCK LCN2 LCP1 LDHA LDHB LDLRAD3 LDLRAD4 LEF1 LEP LETM2 LFNG LGALS2 LGALS8 LGR4 LIG4 LILRA5 LILRA6 LILRB1 LILRB4 LIMS1 LIN54 LIPN LLGL2 LMBR1 LOC102723475 LPAR6 LPCAT2 LPCAT3 LPIN1 LPP LPXN LRATD2 LRIG1 LRRC45 LRRC57 LRRC70 LRRFIP2 LRRN1 LRRN3 LRSAM1 LSG1 LST1 LTB LTB4R LTK LY75 LYAR LYPLA2 LYRM1 LYRM4 LYRM7 LYSMD1 LYSMD2 LYVE1 LYZ LZTFL1 MAB21L3 MACC1 MACF1 MACIR MADD MAFG MAGEH1 MAK16 MAML2 MAOB MAP2K1 MAP2K6 MAP3K7CL MAP3K8 MAP4 MAP7 MAP9 MAPK14 MAPK6 MAPKAPK2 MAPRE1 MARCKS MARCO MARS2 MATK MAVS MAX MB21D2 MBLAC2 MBNL2 MBOAT1 MCEE MCEMP1 MCFD2 MCM2 MCM3 MCM7 MCOLN2 MCTP2 MDFIC MDM4 ME2 MED14 MEF2A MEF2C MEI1 MERTK METRNL METTL9 MFAP3L MFSD1 MFSD11 MGAM MGAT3 MGLL MIB2 MID1IP1 MINDY2 MIX23 MKNK1 MLLT1 MLX MMADHC MME MMGT1 MMP8 MMP9 MMRN1 MMUT MNDA MORC4 MORF4L1 MPI MPL MPPE1 MR1 MRC1 MROH6 MRPL17 MRPS25 MRPS26 MRPS27 MRPS33 MRPS34 MS4A1 MS4A2 MS4A3 MSH2 MSL3 MSRA MTFR1L MTHFD1L MTMR1 MTMR4 MTMR9 MTRF1L MTRFR MUTYH MYADM MYB MYBL1 MYCT1 MYEOV MYL12A MYO1G MYO5A MYO7A MYOF MZB1 MZT2A NADSYN1 NAIP NAP1L2 NAPB NAPRT NAT9 NCBP3 NCKAP1L NCOA3 NCOR2 NCR3 NDFIP1 NDFIP2 NDRG1 NDST1 NDST2 NDUFAF4 NDUFAF7 NDUFB6 NDUFB9 NDUFS1 NECTIN2 NEDD4 NEFL NEK9 NELL2 NEO1 NFE2 NFE2L1 NFE2L3 NFKB2 NFXL1 NFYB NHLRC3 NHS NIBAN3 NIPAL1 NKG7 NKIRAS2 NLE1 NLRC3 NLRC4 NLRP12 NLRP6 NMNAT2 NMRAL1 NMT1 NOC3L NOL11 NOL7 NOP56 NOP58 NPLOC4 NPM1 NPM3 NPRL2 NPTN NQO2 NR1D2 NRAS NRDC NRG1 NSUN7 NT5C3B NT5DC1 NUCB1 NUDCD2 NUGGC NUMA1 NUP214 NXPE3 NXT2 OASL OAT OCIAD2 OCRL OGFRL1 OLIG2 OOSP1 OPLAH ORAI1 ORAI2 OSBPL10 OSBPL1A OSBPL3 OSBPL8 OSBPL9 OSCAR OSGEPL1 OSGIN2 OSM OTULINL OXCT1 OXSR1 P2RX1 P2RY1 P2RY10 PACSIN2 PADI4 PAFAH1B3 PAG1 PAICS PAK1 PANK3 PANX1 PAQR3 PARD6A PARL PARP2 PARVB PATJ PATL2 PBK PBRM1 PCBP4 PCGF3 PCID2 PCLAF PCMT1 PCNA PCOLCE2 PCSK6 PCSK9 PCYT1A PDCD2L PDE4D PDGFA PDGFC PDLIM1 PDLIM5 PDSS1 PDZD8 PEBP1 PEF1 PERP PEX19 PEX2 PF4 PFKFB2 PFKFB3 PGAP6 PGD PGK1 PGLYRP2 PGM2L1 PGM5 PGPEP1 PHACTR1 PHACTR2 PHF1 PHF8 PHKB PHTF1 PHYKPL PIGBOS1 PIGX PIKFYVE PIP5K1A PJA2 PKNOX1 PKP2 PLAA PLAAT2 PLAAT4 PLAC8 PLB1 PLBD1 PLCG1 PLCH1 PLCXD2 PLD4 PLEC PLEKHA1 PLEKHB2 PLIN3 PLK2 PLK3 PLP2 PLSCR1 PM20D2 PMAIP1 PMS1 PNPLA6 POFUT3 POLH POLR1B POLR1C POP5 POR PPAT PPCS PPIF PPIP5K2 PPM1F PPM1K PPM1M PPP1CC PPP1R15B PPP1R21 PPP1R3D PPP2R1A PPP2R2B PPP3CB PPP6C PPP6R3 PPT1 PRDM5 PRIM2 PRKAR1A PRKAR2A PRKCH PRKX PRMT1 PRMT2 PRMT5 PROK2 PROS1 PRPF38A PRPF39 PRPS2 PRR5L PRRG4 PRSS33 PRTN3 PRUNE2 PSMA6 PSMC1 PSMC5 PSMD1 PSMD11 PSMD12 PSMD13 PSMD2 PSMD5 PSMD7 PSTPIP2 PTEN PTER PTGDR2 PTGER4 PTGES PTK6 PTK7 PTP4A3 PTPA PTPN1 PTPN12 PTPN22 PTPN9 PVALB PYGM PYHIN1 PYROXD1 PYROXD2 QSOX1 QTMAN QTRT1 RAB11A RAB1A RAB20 RAB27A RAB29 RAB32 RAB39B RAB3GAP1 RAB3GAP2 RAB5A RAB6A RABGEF1 RAD51B RADX RALGAPA2 RALGAPB RAP1B RAPSN RASA1 RASA2 RASAL3 RASGEF1A RASGRP1 RASSF1 RASSF7 RB1 RBM3 RBM4B RBMS1 RCBTB2 RCHY1 RDH13 RECQL4 RETN RETREG3 RFC4 RFC5 RFX3 RGL4 RGP1 RGS1 RHEX RHOU RIT1 RLIM RMDN1 RNASEH2A RNASET2 RNF125 RNF130 RNF141 RNF146 ROCK1 ROPN1L RORA RPGRIP1 RPL10A RPL13 RPL13A RPL18 RPL18A RPL19 RPL22 RPL23A RPL26 RPL36A RPL37 RPL4 RPLP0 RPS18 RPS20 RPS23 RPS27A RPS4X RPS5 RPS6 RPS6KA2 RPS6KA5 RPS6KC1 RPSA RRAGA RRAS2 RRBP1 RRM1 RRP15 RRP9 RSAD1 RSBN1 RSBN1L RSRP1 RTF2 RTKN2 RUNX2 S100A12 S100A4 S100A8 S1PR1 SAAL1 SACS SAMD12 SAMD14 SAMD15 SAMD3 SAMSN1 SAR1B SAXO6 SCAI SCAMP2 SCAPER SCARF1 SCML4 SCN8A SCO2 SCPEP1 SCYL2 SDC4 SDHAF3 SDHC SEC22C SEC24A SEC62 SECISBP2L SEL1L SEL1L3 SELENOM SELL SELP SEMA4A SEMA6B SENP2 SEPTIN1 SERINC3 SERPINB1 SERPINB6 SESN2 SFT2D2 SFXN1 SFXN3 SFXN5 SGK1 SGTB SH2D1A SH3BP5 SH3YL1 SHOC2 SHROOM4 SIGLEC12 SIGLEC8 SIGLEC9 SIL1 SIPA1L2 SIRT5 SIT1 SKAP2 SKIL SLA SLA2 SLAMF6 SLAMF8 SLBP SLC12A9 SLC16A6 SLC1A3 SLC22A1 SLC24A3 SLC25A12 SLC25A24 SLC25A28 SLC25A3 SLC25A4 SLC25A40 SLC2A3 SLC2A5 SLC30A4 SLC35A3 SLC35B2 SLC35F2 SLC36A1 SLC36A4 SLC38A1 SLC39A1 SLC39A14 SLC39A6 SLC4A10 SLC4A1AP SLC4A7 SLC51A SLC5A3 SLC71A2 SLC9A6 SLC9A7 SLCO4A1 SLCO4C1 SLK SLMAP SLPI SMIM3 SMPD1 SMPD3 SMPDL3A SMS SMTN SNAPIN SNRNP27 SNRPD2 SNTB2 SNX1 SNX12 SNX13 SNX14 SNX17 SNX18 SNX19 SNX25 SNX3 SOCS5 SOD2 SORL1 SORT1 SOWAHD SP140 SPAG1 SPATA2L SPECC1L SPIB SPIN1 SPIN3 SPINT1 SPINT2 SPOCK2 SPOUT1 SPP1 SPTLC1 SRF SRP14 SRPRB SRSF10 SSBP2 ST3GAL6 ST6GALNAC3 STARD10 STAT4 STAU2 STEAP3 STING1 STK3 STK38 STOM STRBP STRN STX10 SULF2 SUOX SUSD1 SYAP1 SYK SYN2 SYNE1 SYNGR2 SYNJ2BP SYTL2 SYTL3 TAF8 TAGAP TAOK1 TAPBPL TARBP1 TARM1 TASL TBC1D1 TBC1D14 TBC1D15 TBC1D4 TBC1D8 TBC1D8B TBCB TBL1XR1 TBXA2R TBXAS1 TCAIM TCN2 TCTA TCTN1 TDRD9 TEF TENT2 TFAM TFDP1 TFG TFPI TG TGFBR1 TGFBR3 TGIF1 TGOLN2 THAP7 THBS1 THEM4 THEMIS THNSL1 THOC3 TIAM2 TIGIT TIMM44 TIMP4 TINF2 TIPARP TIPE3 TKTL1 TLE1 TLR10 TLR3 TLR4 TLR7 TLR8 TM2D2 TMED5 TMED8 TMEM120A TMEM140 TMEM14A TMEM154 TMEM156 TMEM168 TMEM185A TMEM216 TMEM223 TMEM243 TMEM252 TMEM254 TMEM255B TMEM260 TMEM263 TMEM273 TMEM40 TMEM41B TMEM81 TMEM87A TMEM97 TMIGD3 TMLHE TMOD2 TMOD3 TNFAIP1 TNFAIP2 TNFAIP8 TNFRSF10B TNFRSF17 TNFRSF25 TNFRSF4 TNFRSF9 TNFSF4 TNKS TNPO3 TOLLIP TOPORS TOR1A TOR1AIP1 TOR1AIP2 TOR4A TOX4 TP53I3 TPD52 TPK1 TPM3 TPM4 TPST2 TRABD2A TRAF3 TRAF4 TRAF7 TRAPPC11 TRAPPC6B TRAT1 TREML2 TRERF1 TRIAP1 TRIB1 TRIB2 TRIM32 TRIM40 TRIM71 TRIQK TRMT11 TRMT6 TRPS1 TRPV2 TSEN54 TSG101 TSPAN12 TSPAN14 TST TTBK2 TTC39C TTC8 TTYH3 TUBA1A TUBA1C TUBA4A TUT4 TXK TXNIP TYSND1 TYW3 TZMP1 UAP1 UBA6 UBASH3A UBC UBE2F UBE2H UBE2J1 UBE2L3 UBE2O UBR3 UBXN4 UEVLD UGCG UGP2 UHMK1 UNC119 UNG UPP1 URI1 USP28 USP30 USP47 USP9X UTP20 VAMP3 VAMP4 VCL VCP VIM VIPAS39 VNN1 VPS18 VPS26C VPS33B VPS35 VPS35L VPS54 VSIG1 VSIG10 VSIG4 VSTM1 VWA8 WARS2 WBP4 WDFY3 WDFY4 WDR1 WDR3 WDR37 WDR41 WDR44 WDR54 WDR73 WDR75 WDR76 WDR89 WFDC1 WIPI1 WLS WNT11 WRAP53 WSB1 WWC3 XCL2 XKR3 XRCC4 YAF2 YIPF1 YTHDC2 YWHAG YWHAZ ZAP70 ZBTB1 ZBTB10 ZBTB20 ZBTB24 ZBTB25 ZC3H12D ZDHHC20 ZDHHC23 ZDHHC3 ZDHHC9 ZEB2 ZFP36L2 ZFP82 ZFP91 ZFYVE16 ZIK1 ZKSCAN7 ZMYM6 ZMYND19 ZNF10 ZNF117 ZNF121 ZNF189 ZNF197 ZNF25 ZNF263 ZNF281 ZNF282 ZNF287 ZNF318 ZNF32 ZNF354C ZNF407 ZNF438 ZNF443 ZNF480 ZNF518A ZNF551 ZNF600 ZNF611 ZNF613 ZNF655 ZNF681 ZNF697 ZNF74 ZNF776 ZNF784 ZNF84 ZNF852 ZNF860 ZNF92 ZSCAN12 ZSCAN30 ZZZ3

Column: 13054_2018_2242_MOESM8_ESM.xlsx-Trends_RvsNR-Table_S6_Trend_analysis_Mann-Whitney_test_full_table
Caption: Rs and NRs in the transition from T1 to T2 (Fig. 4; Additional file **8**)  Table S6. Trend analysis (Mann–Whitney test) – full table. This table describes the 125 genes exhibiting different expression trends in responders (Rs) and non-responders (NRs) between time point 1 (T1) and T2. For each gene, the following information is reported: log2FoldChange comparing T2 versus T1 in R (log2FC.R) and NR (log2FC.NR), the level of statistical significance in R and NR (padj.R, padj.NR), the level of significance of the Mann–Whitney test (pval.wilcox), the mean level of expression in R (basemean R) and NR (baseMean NR), genomic coordinates (chromosome, start, end), description of gene function (description), and type of gene (gene_biotype). (XLSX 33 kb)
Genes (117): ADISSP ANKS1A ARG1 ARHGAP29 ARRDC3 ASPH ATRN AVPR1A BMPR1A CALR CATSPERB CCDC167 CCL5 CCR3 CD247 CD302 CD33 CDK5R1 CLC CPA3 CPM CRYZ CYYR1 DNAJC9 DSCC1 DUSP5 E2F3 ERLIN2 FCER1A FGD6 FKBP5 FLT3 FMN1 FZD3 G0S2 GCNT4 GPER1 GPR171 GPR18 GPR82 GRB10 GZMH GZMM H2BC12 H2BC18 H3C1 HACD3 HELB HIBCH HSPH1 ICOS IFT38 IKZF2 IL1R2 IL5RA IRAK3 IRF8 IRS2 KLF9 KLRG1 LCK LRATD2 MACIR MAGEH1 MAOA MATK MEST MOCS3 MSR1 MTRFR MYBL1 MYO7A NACC2 NPM3 NT5C3B NUDT3 PAICS PCSK9 PICK1 PLD3 PLS3 PM20D2 PTGDR2 RASGEF1A RBKS RBM3 RGS1 RHOH SH2D1A SLC36A4 SLC39A14 SLC7A7 SOD1 SORT1 SOX4 ST6GALNAC3 STS STYXL1 SYTL2 TCN2 TIGIT TKTL1 TMED8 TMEM252 TMEM97 TMIGD3 TNNC2 TPST1 TRIM13 TSEN54 TUBA1B VSIG4 ZBTB16 ZFP82 ZNF10 ZNF784 ZSCAN12
